Source: Rummagene, which extracts columns of genes from supplementary tables. Genes are given as human symbols even where the study used another organism, and not in the table's order.

Genes (46): AMOT, AMPH, BASP1, CALD1, CALU, CD2AP, CDC5L, CFDP1, CIZ1, DAG1, DCTN2, DEK, DFFA, EIF3J, EWSR1, FUS, GCC2, HINT1, HMGN5, HNRNPC, HNRNPD, HNRNPK, IWS1, KLC1, LEO1, LMNA, LUC7L, MAVS, MPHOSPH10, NEFM, NPM1, NUCB2, PIN1, PLIN3, PPIG, PSMD4, RBM42, RCN1, RSRC2, SRSF2, SRSF3, SRSF4, TACC3, TLN1, TPX2, UBN2
Column: mmc2.xlsx-Sheet_A_Diff_expressed_protein-Unnamed_3
Caption: Table S4

Genes (58): ACTB, ALG1, ALG10, ALG11, ALG12, ALG13, ALG14, ALG2, ALG3, ALG5, ALG6, ALG8, ALG9, B4GALT1, DHDDS, DOLK, DPAGT1, DPM1, DPM2, DPM3, DPY19L1, DPY19L2, DPY19L3, DPY19L4, FUT8, FUT9, GALE, GANAB, GAPDH, GFPT1, GMPPA, GMPPB, GNE, MAN1A1, MAN1B1, MAN2A1, MGAT1, MGAT2, MGAT3, MGAT5, MOGS, MPDU1, MPI, OGT, PGM1, PGM2, PMM2, POMT1, POMT2, RFT1, SLC35A1, SLC35A2, SLC35A3, SLC35C1, SRD5A3, ST3GAL3, ST6GAL1, UAP1
Column: mmc5.xlsx-Sheet_A_Raw_counts-Unnamed_1; mmc5.xlsx-Sheet_B_Fold_change-Unnamed_1
Caption: Table S18

Paper: PMC7994789
